Source: Rummagene, which extracts columns of genes from supplementary tables. Genes are given as human symbols even where the study used another organism, and not in the table's order.

Genes (22): ABCA1 ACAD10 APOE ARHGAP21 B3GLCT C3 C9 CETP CFH CFI CIMIP1 CNN2 COL4A3 COL8A1 LIPC MMP9 RAD51B SLC16A8 TGFBR1 TNFRSF10A TRPM3 VEGFA
Column: ACEL-24-e14473-s002.xlsx-Supplementary_Table_2-Supplementary_Table_2_The_table_has_an_overview_of_the_52_AMD_risk_variants_used_to_compute_the_genetic_risk_score

Paper: PMC12073918
